Gene lists read by software from the paper's tables and supplementary files (Rummagene). Names were converted to human gene symbols, whatever the organism studied; row order is not kept.

Genes (394): TAF5 PIK3R3 RELB IKBKG ZNF143 IFIT3 PTGS2 RB1 TONSL PLK2 RARG MCM6 ILF2 CDK2 KMT2A CDH2 ANGPT1 ID1 PTMA PPARD RPA3 CDK3 ETS2 TFPT EFNB2 ZEB1 DEK CXCR2 VASH1 CENPE CEBPD PPP5C MAD2L2 MKI67 MCM3 CEBPG CDC42EP4 STAT6 MAZ FGFR1 EFNA1 GMNN CFB CDT1 TM7SF2 TAF2 MCM7 RBL1 HDAC2 BCAP31 CTNNB1 IFIH1 HDAC3 PPP3CB POU6F1 NCOR1 CCNA1 SKP2 NR2F2 EGR1 CDKN2D TMED2 MYBL2 GABARAP CXCL1 E2F4 CDK9 TNIP2 STAT4 SOX18 MCM4 MYC RRM1 RREB1 CENPC ARHGEF1 GPR4 HSF2 GABPB2 MDM2 PML CCND3 CDC34 STAT5B SP2 PCNA ARHGAP1 TAF10 CDC25B CEBPA CCNB2 TAF6 TGFBR1 VAV1 MAFF PIN1 TGFB1 RPL11 IL1R1 IL15 AURKA MAP2K1 CMSS1 FLT4 CDH12 HHEX ELOA IKBKE TAF4 ERF IRF1 HUS1 TNFRSF1A KLF2 DHX15 TRAF1 PRKACB IL6 CEBPB FOSL2 TFEC FOXC1 TCEAL1 DUSP1 CCND2 PIK3CD ORC6 RELA TGIF1 CDC25A GATA1 CDK6 CDC27 MNT PRMT1 NFKB1 CDKN2B POLR2A CCNB3 POU2F1 TAF1B CDC20 SRF ARHGAP4 IL1B ETV7 HOXA11 ZFHX3 PTX3 FLT1 TAF1C STAT3 GATA6 TP73 CCNE1 ASNS TAF15 CCNF ETV4 TBP MSC MED7 CCNE2 CENPH GATA4 GTF2B PIK3CG TTF2 CCL2 EID1 CRK MCM5 CCNA2 BCL6 CYBC1 USF2 TCEAL4 HSPA4 CXCL10 FCMR CASP1 RAD17 AKT1 CXCR3 RARB TNFAIP1 ETV5 CENPA IL1A PIK3R1 ENG IRF7 CDC7 SP1 NRP1 HSF4 CXCL11 TAF9 FAM78A MYOG TIE1 PDGFRB TAF6L PPARA CWC15 TCEA2 POLR2E ISL1 NCOR2 TFDP2 ELOC BCOR ZNF274 FOS TOP2A NUDT5 NFKBIL1 PKNOX2 CXCL2 MAPK1 SP100 RAC1 CXCL8 CXCL3 RXRA CHEK1 ATP13A3 RAD9A KDR TFDP1 ETV6 SMAD4 CCND1 FOXD2 IL4I1 CREB1 UBE2J1 FOXF1 WT1 E2F2 MSX1 CDK5 IL1R2 GTF2H4 POLR2I POLR2D STAT1 ABL1 RBP1 PLK3 STAT2 CDC45 TCERG1 RIGI TEK HES1 THAP12 ORC2 AFF1 RUNX1 CTCF MYCBP POLR2C SNAPC4 IRAK1 PLK1 GTF2F2 ORC3 FLT3 HDAC5 JUNB MEOX2 HIRA IL2RB GTF2I CDK10 TAF5L ELP2 E2F1 CDK8 CDK4 KDM5A TDP2 CX3CL1 TOX4 YWHAZ EAF1 SLC15A3 CFLAR PIK3CB STAT5A FOXM1 FBXO32 EDF1 CENPF CDC16 CDC37 MAX RAD1 ORC5 PIAS1 TAF12 TMF1 ILF3 CCNG1 E2F6 CDC6 ATM PRKAR1A LTA4H CENPB CDKN2C CCNI CREM FABP4 CHEK2 ATR CHUK CDC42EP1 GATA3 GTF2A2 TP63 NFKB2 IKBKB BDNF GTF2E1 TOP2B FOXO1 TP53 MAPK14 RBL2 E2F3 EFNB1 FOXJ2 HDAC1 CCNT2 CDKN1C NFKBIA HIPK2 FOSL1 SKP1 PIAS3 TAF7 SMAD7 CCNH PDGFRA ANGPT2 NKX3-1 MECP2 PRKCA IL2RG CX3CR1 AURKB JUN SDHB ANAPC2 NFATC1 HIVEP2 GTF2F1 PIK3R2 CCNT1 NMI ORC1 IL15RA ORC4 CDC25C GABPA GTF2H1 CCNG2 NFKBIE DLX4 TAF11 DUT FOXO3 MAD2L1 SMAD1 MNAT1 CCNC MED1 CREBBP CRX MCM2 BIRC6 ESRRA TCEA1 E2F5 CDH5 CDK7 CEBPZ GTF3C2 REL CCNB1 SIX3 GTF2E2
Column: MCO2-4-e371-s011.xlsx-Sheet1-targeted_gene
Caption: suggestive of various regulation and expression patterns of OXPHOS (Figure 4D, Supporting Information Tables **[Link]**)  Supporting Information  Click here for additional data file

Genes (71): TCF4 PIM1 DNAJB1 FOSB FOS CALR NRIP1 ENG HES4 KLF2 BCL11A LITAF TXNIP RGCC HSPA8 IRF7 CREM CITED2 H1-2 TXN MITF ID1 PPARG ELL2 ID2 NR1H3 YBX3 FBP1 TDP2 PELI1 NR4A2 TSC22D1 NFKBIZ DDIT3 GTF2B IRF1 NFKBIA TCF7L2 STAT1 AIM2 H1-4 PLSCR1 SQSTM1 SOX4 NLRP3 CIRSR JUN S100A9 PCBD1 HSPA1A HMOX1 SGK1 NCOA7 VEGFA EGR2 ATF3 CREG1 HSPA1B JUND ATF5 BASP1 CLU IRF8 CEBPB S100A8 EGR1 SP140 DAB2 BHLHE40 MAFB HESX1
Column: MCO2-4-e371-s014.xlsx-Mono_M6_prog_OXPHOS_correlated-colnames
Caption: and inflammatory responses were downregulated significantly in Mono.M7.prog compared to Mono.F7.prog (Supporting Information Figure **S11**)  Supporting Information  Click here for additional data file

Genes (60): ID2 BHLHE40 FOS LITAF SOX4 NFKBIA RGCC GTF2B CALR IRF8 JUN PELI1 TCF4 SHOX KLF2 PCBD1 TCF7L2 NR4A1 EGR1 IRF1 FBP1 SGK1 NLRP3 DNAJB1 CREG1 HMOX1 S100A8 YBX3 HSPA8 HSPA1B ATF3 PIM1 SQSTM1 CEBPB ATF5 PLSCR1 NCOA7 S100A9 TSPYL2 H1-3 MLLT3 NFKBIZ TXNIP H1-4 DDIT3 STAT1 NRIP1 PID1 NR4A2 FOSB MAFB CITED2 CLU TXN ID1 HSPA1A BASP1 JUND BCL11A IRF7
Column: MCO2-4-e371-s014.xlsx-Mono_M7_prog_OXPHOS_correlated-colnames

Genes (53): KLF2 JUN DDIT3 CEBPB NFKBIZ ID2 JUND RGCC SQSTM1 PIM1 PCBD1 YBX3 TCF7L2 TXNIP H1-2 GTF2B NCOA7 CLU DAB2 IRF7 FBP1 PLSCR1 CREG1 NFKBIA NR4A2 S100A9 S100A8 TXN BCL11A LITAF MAFB FOSB CALR PELI1 PID1 HSPA8 NLRP3 SOX4 HMOX1 CITED2 AIM2 H1-4 BHLHE40 IRF1 SGK1 FOS HSPA1A STAT1 TCF4 IRF8 NRIP1 NR4A1 CIRSR
Column: MCO2-4-e371-s014.xlsx-Mono_F7_prog_OXPHOS_correlated-colnames

Genes (66): TXN ATF5 JUND DAB2 S100A9 JUN SOX4 TDP2 NR1H3 MAFB HSPA1A VEGFA BHLHE40 FOS CITED2 NLRP3 TSC22D1 EGR2 CEBPB PLSCR1 H1-2 NFKBIZ CREM AIM2 HESX1 LITAF NCOA7 STAT1 MITF HMOX1 DDIT3 TCF4 NFKBIA ID2 PPARG HES4 EGR1 BASP1 ENG ID1 ELL2 HSPA1B CALR TCF7L2 FBP1 IRF1 KLF2 ATF3 SQSTM1 CLU NR4A2 IRF7 H1-4 FOSB TXNIP BCL11A NRIP1 RGCC IRF8 S100A8 YBX3 CREG1 PIM1 HSPA8 PCBD1 SGK1
Column: MCO2-4-e371-s014.xlsx-M6_ISG_correlated-colnames

Genes (44): HSPA1B SOX4 H1-4 STAT1 PCBD1 GTF2B SQSTM1 NR4A1 TSPYL2 YBX3 BCL11A RGCC S100A8 NRIP1 EGR1 CIRSR ATF5 BHLHE40 IRF7 SHOX SGK1 MLLT3 JUND PLSCR1 ID1 HSPA1A DNAJB1 PELI1 PID1 FBP1 HMOX1 ID2 TCF7L2 S100A9 NFKBIZ FOSB TXNIP NFKBIA JUN LITAF CREG1 FOS NLRP3 H1-3
Column: MCO2-4-e371-s014.xlsx-M7_ISG_correlated-colnames

Genes (52): IRF8 PCBD1 FOSB S100A9 TCF7L2 CEBPB CREG1 AIM2 CITED2 PLSCR1 NFKBIA SOX4 TXN CLU CALR TXNIP NR4A2 RGCC NRIP1 NLRP3 JUND IRF7 LITAF PIM1 IRF1 NCOA7 FOS BCL11A PELI1 HMOX1 JUN BHLHE40 DDIT3 ID2 S100A8 CIRSR DAB2 YBX3 GTF2B H1-2 HSPA1A TCF4 SP140 KLF2 STAT1 FBP1 HSPA8 NFKBIZ H1-4 MAFB ID1 BASP1
Column: MCO2-4-e371-s014.xlsx-F7_ISG_correlated-colnames

Paper: PMC10518039
